Paper: PMC11660133
Gene lists read by software from the paper's tables and supplementary files (Rummagene). Names were converted to human gene symbols, whatever the organism studied; row order is not kept.

Column: jcav16p0315s1.pdf-0-Unnamed_0
Genes (15): ATP5IF1, TRIP13, TLE3, BRD3, SEPHS1, GTF2F1, PPM1G, NOA1, WDR3, UBXN7, MAT2B, TPM3, GADD45GIP1, PLIN3, HLTF
